Gene lists read by software from the paper's tables and supplementary files (Rummagene). Names were converted to human gene symbols, whatever the organism studied; row order is not kept.

Genes (11): TP53 ROS1 BRAF NRAS MAP2K1 EGFR ERBB2 KRAS ALK PIK3CA MET
Column: 10020_2019_82_MOESM2_ESM.docx-0-GENE_ID
Caption: includes 35 amplicons covering 169 key hotspot mutations in 11 genes (ALK, BRAF, EGFR, ERBB**2**)  Table S2. List of genes and genomic coordinates of the corresponding hotspots covered by Oncomine™ Lung cfDNA Assay is reported. The Cosmic_ID for gene hotspots are also indicated. (DOCX 16 kb)

Paper: PMC6487061
